Paper: PMC5973828 (part 1 of 2)
Source: Rummagene, which extracts columns of genes from supplementary tables. Genes are given as human symbols even where the study used another organism, and not in the table's order.

Column: elife-34655-data1.xlsx-integration_sites_and_genes-Unnamed_10
Caption: can be found as a source data file linked to this manuscript (Integration Sites **Source data 1**)  Integration Sites - Source Data: List of integration sites for each donor and each population
Genes (920): PRKG1, SMC6, RCAN3, MTOR, R3HDM2, MGMT, ZNF609, FERMT2, KCNG1, TTC17, SLC38A6, CD4, METTL5, MAPK8, VSTM2B, CPQ, EDF1, ZNF519, ESYT2, PTPRD, CGAS, RTEL1, EPB41, NDUFS1, SEC24A, TTC6, BLTP3A, EYA3, PEPD, SIM1, DPP6, ZNF559, CIMIP2A, DIP2A, RNPS1, ANKFY1, IL5RA, DCUN1D2, RECK, PRPF8, ZBTB11, PDE4D, PERM1, ASIC2, KCNQ1, INTS6, VPS50, SRCAP, CAMTA1, CD96, RPTN, RPS19, UGGT2, ITGB7, SLC1A2, CKAP5, NDC1, SMAD2, IBTK, EEF2, APOL1, ABCC1, MGST2, CLCN3, CEP128, PARP11, IGF1R, C2CD3, YWHAE, SLC12A8, FAM169A, RTTN, RFX7, TP53BP1, SLC38A10, MRNIP, ZMYM4, RASGRF2, CYP4X1, PLEKHA1, RANBP10, RABEP1, AATF, NCOA1, UBE2G1, ATG5, FARSA, N4BP1, CHAF1A, SEC16A, WDR7, TAMALIN, TRAPPC11, ZNF831, RNF169, GRIA1, PLIN3, C5orf22, TAOK1, LEMD3, MDC1, PRKAR2A, TBCD, DLG5, PTPRA, PCED1B, RNF157, SORT1, ANKRD11, TLE4, UBR2, PRPF31, GLS, PSMD13, NAA35, KCNU1, ACACA, DNM2, DGKH, JAZF1, ACAD9, WAC, ADGRL3, GIGYF1, CABLES2, CUL9, R3HCC1L, SAG, MEAK7, POLR2E, SRRM1, MUSK, TMEM26, FREM1, HYCC1, ANLN, C10orf90, SLC25A21, PID1, RORA, ZNF185, MTAP, CCP110, CCDC85A, POLD3, ZNF141, CAMSAP1, MAP3K7CL, MCHR2, DYNC2H1, SLC8A3, NRG1, BLTP1, B4GALNT4, DPH6, PRKG2, GTF2IRD1, VPS13B, TAOK3, GRIK2, WDR82, RNF43, IQGAP2, RERE, GDA, STAT3, WARS2, TRIR, ETS1, PHF14, ZC3H13, LPCAT3, NF1, BTBD7, FYTTD1, RETREG1, ADAR, REEP5, VIM, KIF22, PSMB9, GTF2F2, TMEM132D, BTBD1, STXBP5, ABCB1, ANKRD46, DCAF1, TAFA2, AKAP11, R3HDM1, PARP8, SBNO2, DTNA, KDM2A, MX2, FNDC3B, UVRAG, CCL7, USPL1, TP53, SLC52A1, DCC, PLS3, GPATCH8, ZNF529, ANKS1B, CTNNA1, LMNB2, SLC9A9, CSNK1D, XPNPEP3, PHF11, PHF12, ILF3, HEXD, ARHGAP17, PGBD1, SFI1, USH2A, SYTL3, RNF26, PPP6R3, RGS7, OBSCN, ZMYM5, DRG1, ZNF331, TOX, RNF32, VSTM5, TTC13, GART, MFSD11, CANX, NAV2, UBE2I, DPYD, RNF19A, TBC1D5, PTP4A2, PAM, ILRUN, ATXN2, ECI1, PHC3, GSAP, ABR, RBM39, POGZ, TP63, SCN4B, ASTN2, ARHGEF18, AUTS2, PHLDB3, MTMR3, GID8, COL25A1, ZNF562, PBX1, DLG1, MROH1, PFKM, CRAMP1, PDXDC1, OGT, BCOR, ATXN10, MIGA2, MYT1L, C1orf50, ABHD11, ITPKC, SYNM, DOCK1, PTGIR, FAM163A, ASXL1, PSMD1, SLC9A5, AP3B1, CCDC186, SUPT3H, PIBF1, SGMS1, SFT2D1, TMEM143, SNRNP70, VCF1, ADAM29, PAPOLA, TUT4, EMSY, ABHD16A, CBLB, GGNBP2, CSMD1, ETFA, RAB11B, GLE1, QTGAL, WASF2, NFKBID, CEP95, STIM2, CFAP58, TAF4B, RNF10, GCDH, DDX60, N4BP2L2, KDM5A, FYN, LDAH, CNTNAP2, ZNF160, TOP2A, LIPA, ITPKB, SH3KBP1, ZNF827, NEK1, AFF1, FAM3A, RABGAP1L, BICC1, AFDN, PECR, ABCB10, CTBP2, STK26, C1orf56, ELAPOR2, TCF25, NFAT5, RPL8, MORF4L1, CAV3, TMBIM6, UBE2D3, ASXL2, CHD4, MACF1, DENND2B, KCMF1, CASP8, LSM4, ARID5B, NCOR1, RBM15B, MAMLD1, KIAA0319L, ST7, BANK1, FAM234A, PTPN2, PPP4R3A, PHLPP1, TMPRSS3, HNRNPH1, EPHA4, VWA5B1, FNBP1, CNEP1R1, SGPL1, PACS1, PTBP3, ASH1L, DNAJC6, SQSTM1, SF3B3, KPNB1, C6, RAP1A, PLXNC1, SAE1, TNK2, FAM9C, AP3S2, ITK, PPP6R2, ZNF341, ANXA2, SORCS2, MRPL22, ERI1, PLEKHA7, VNN2, MYH10, AXIN1, CPED1, ARMH3, DGKI, XPO4, PPP1R3A, TGM4, GRIK4, ACAP2, NOSIP, PLXNA4, CACNA2D1, LRRC8B, USP25, AKAP10, CFAP161, ZNF804A, RBM33, NAV3, FH, SLC9A7, EPHA6, EGLN1, PARP1, MTRR, FAHD1, NDFIP2, MECP2, HLA-DMA, COP1, KLHL11, RIPK1, DHX15, NPLOC4, GFRA1, MBIP, AAK1, THAP12, PCLO, CLK4, CHRM3, SNRK, METTL16, SLC20A1, ZKSCAN8, SFMBT2, BTBD10, NGDN, P4HA1, SACS, ATP10A, PPM1H, POLD1, TNRC6B, VSIG1, KRT28, ZNF45, EML2, CBFB, PRPF38A, FAM174B, FOXO3, TXNDC11, TG, IREB2, ZNF778, ZNF280D, SH3TC2, SPG11, ROCK1, SNRNP25, STAP1, MS4A14, HNRNPA2B1, PBX3, ACBD7, WASL, DHX8, PDE8B, PHKB, FANCA, TFRC, GALNTL6, GRK6, PTBP1, HRAS, PLD3, MAN2B2, AHDC1, GCNA, PRKAR2B, LUZP2, ARID1A, CLSTN1, ZNF276, PPP4C, CNOT2, NMRK1, ZNF2, TMEM35A, PPWD1, CARS2, BICRA, HS3ST3A1, STIM1, PRPF39, THSD7B, FAM3D, STK38, MON1A, UBASH3B, MMACHC, LITAF, GRM5, FRMD6, MARF1, OPA3, VMP1, STON1-GTF2A1L, LRMDA, SLC14A1, NAA25, ATF7IP2, KLC1, MYO1B, AKR1D1, LCK, ATG12, RPS6KB1, AGFG1, NMT1, C2orf42, ANKRD13D, KRT76, ADARB1, PHF21A, CSGALNACT1, IMPG2, KDM5C, C13orf42, SF3B2, HNRNPC, HEATR5B, VEZT, RNF40, VPS8, CPLX2, XYLT1, SMG6, PPP6R1, UBR5, CEP135, LRBA, THADA, IGFBP2, AGRN, NT5C3A, TONSL, ELMOD2, MTPN, XKR6, TTLL11, SLC44A2, EZH2, TAFA5, RAD21L1, ZC3H4, PRPF3, PREX1, MYADM, ZFP30, TRIM56, MGAT4A, TTC39C, FSD1, TAB2, SZT2, RPTOR, SPATA6, E2F7, RPA1, WDR64, HLCS, SLC10A7, NSD1, EEFSEC, ZNF655, PIP5K1A, CYP3A7, CDC42SE2, CSNK1G3, XRCC5, GRTP1, ZNF395, ZNF415, RIF1, SEC63, CPB2, OXNAD1, RNF144B, DENND4B, POLRMT, NFATC2, PGS1, SPG7, ATP2C1, KAT2A, CHUK, RASSF5, PRORP, GRIN3A, TCERG1L, STAT5B, TRIP12, NAA15, SDK1, ARHGEF6, HIPK2, STAM, MED25, TLR1, RAB2A, SEMA6D, RIC1, NFATC3, UBAC2, PARPBP, ERVMER34-1, TACC1, FAM177A1, SHANK2, NUMB, BTRC, FUT8, COL22A1, ZNF583, CACUL1, ARHGAP15, TRIM44, QKI, C19orf25, NARS2, ADGRG6, SCYL1, TRAPPC12, MAGI2, SCYL2, CLINT1, SART1, KAT7, SLC12A3, TMEM135, FBXL12, NUP153, PRR12, SMARCA4, PACSIN2, UBE3B, VPS45, AFF4, GDI2, CCDC57, IL6R, NFASC, ZNF34, SUPT5H, TADA2A, SNX27, ASCC3, MAP3K3, AMMECR1, STARD3NL, SLC35E3, TMC1, ZNF48, ABI2, NEK7, VPS13D, SLC6A16, UBAP2L, GCC2, HPSE2, SAMSN1, HNRNPUL1, SMAD6, POU2F2, SNX9, GOLPH3L, MYO16, RNF5, PLXNA3, DPP3, POLR2G, CLEC16A, APTX, DOCK9, CAPN1, PARP10, ADD1, NUP98, HNRNPLL, ZNF506, RANBP2, ZNF431, ITGA1, BCLAF1, GRAMD2B, SNX24, PPP1CA, EHMT1, OTUD7B, GOLGB1, PARP15, EPHX2, COPS3, SUZ12, FOXP1, MATR3, DENND4A, TBC1D22B, MND1, PARD3B, MYO1D, CAST, ARK2C, FOXK2, APBA1, TASOR2, TRIM67, TBC1D12, BICDL1, MAP4K1, MAML2, CEACAM21, ZZEF1, ICE2, TET2, TRABD, CHURC1-FNTB, AGO3, U2SURP, BLMH, ZNF709, SMARCA2, RABL6, THRAP3, GON4L, POLR1H, AP2A1, NSD2, DAZAP1, ERCC1, CYTH1, ITGAL, GK, STAG3, SNRPC, KYNU, SMYD4, TCF7L2, ARID1B, LRRC1, DNAH7, TBC1D20, KCTD8, YPEL2, MRPS18B, SPSB4, ICAM1, TYK2, TEN1, MYH9, DOK5, DOHH, VPS52, PSPC1, PCMTD1, PRKCB, GYS1, HELZ, WWOX, PCSK5, ITFG2, JPT1, PARVB, TKT, SENP3, RRM2, FOXJ3, INSR, SYNGR3, TMEM223, SH2D4B, E4F1, DTNB, RNF121, RTN3, SIRPG, SPAG9, UBN2, APBA3, IL40, PARN, ASCC1, EPHB1, NPRL3, TCAIM, VAV3, HBS1L, EHBP1L1, ELK3, TOGARAM2, ARHGEF2, EIF4G3, LDLRAD3, DIP2B, AZI2, TRAF2, INPP4B, PMPCB, AHR, RALYL, FARS2, NDOR1, ANKS4B, STX5, SERINC5, CHKA, SLC22A23, SPPL3, CD163L1, RPAP3, MANEA, CLNK, ZC3H7A, KMT2E, HLA-DPA1, EPHA7, ARID4A, PKN3, STARD13, CENPE, SLC44A1, PARM1, WNK1, BATF, METTL25, REV3L, ZNF10, FBXO8, PTPDC1, CNGB3, USP19, PLSCR3, RBM14, CHRNA7, DNAH5, TLE1, RCN1, ZC3H8, DLG2, IKZF3, ERC1, YBX1, IKZF1, BAZ1A, KIR3DL1, CYP2C9, UBE2E3, SCAF11, RSPO4, HOPX, PXDN, TBC1D31, SLC10A6, CDK13, MROH7, TSNAX, RELB, ABAT, IER3IP1, MLLT1, NCOA2, NFXL1, SUMF1, GARNL3, HDDC2, ANP32B, PDZRN4, KCNQ5, PMAIP1, TALDO1, CDH18, SKAP1, CD200R1, ZFAND3, MAP4K4, ZFPM2, DNMT1, PPP6C, EFR3B, LSAMP, FGD3, PPP1R21, MAPRE1, RICTOR, COX10, GBF1, ATP9A, CPD, SEC24B, SRP68, FYCO1, KLHL28, FMNL3, PHF3, ARHGAP42, IL12RB1, MYO9B, IL21R, MED13, MRPL33, TAX1BP1, CREBBP, BLTP2, DIS3L2, NAMPT, SMG7, SCN2B, PA2G4

Column: elife-34655-data1.xlsx-integration_sites_and_genes-Unnamed_11
Caption: can be found as a source data file linked to this manuscript (Integration Sites **Source data 1**)  Integration Sites - Source Data: List of integration sites for each donor and each population
Genes (916): IKZF3, NCOA2, HLCS, PARP1, SPSB4, STAG3, KRT28, RBM39, TBC1D12, FUT8, WDR64, SFI1, AKR1D1, GTF2F2, MCHR2, INTS6, TCAIM, HLA-DPA1, ATG5, ACBD7, IGF1R, ABHD11, ADD1, BTBD1, NCOR1, PEPD, TET2, SEPTIN9, STAM, PAPOLA, TBCD, MAPK8, VWA5B1, CHRM3, RIF1, GRM5, NMT1, ZNF160, INPP4B, YWHAE, TCERG1L, NFXL1, TMPRSS3, ST7, NFATC2, SRCAP, STIM1, RTTN, KIF22, SYNJ2BP-COX16, SCYL1, TTLL11, SLC9A9, IL21R, FAHD1, TBC1D5, FNBP1, ITGA1, FYTTD1, FYCO1, EPHX2, RBM14, UBE2D3, RPTOR, ARHGAP15, MAGI2, THADA, CLINT1, ROCK1, FAM174B, HIPK2, TOP2A, NEK7, PLXNA3, SIM1, TBC1D22B, KAT2A, ATG12, ZNF141, TRIP12, PARM1, ITGAL, RCAN3, COP1, SCAF11, YBX1, PARP11, CTNNA1, IL5RA, EDF1, AGO3, BICDL1, SNRK, RABEP1, POLRMT, PDZRN4, SEC16A, PSMB9, ANKRD11, MGMT, WAC, PLPPR1, ZNF45, NPRL3, ABHD16A, SLC10A6, TP53, TMEM132D, SMAD2, TALDO1, NFAT5, CSNK1D, UBN2, C2CD3, JAZF1, ZNF415, SLC44A2, ITGB7, SLC38A6, PPP6R2, MROH1, MTOR, KLHL28, FAM9C, REV3L, USP25, BTBD10, UBE2E3, DNAJC6, RAP1A, FOXJ3, ITFG2, SGPL1, SUMF1, NAV2, PRKG2, SMARCA2, DNM2, ETFA, ARHGEF6, FAM169A, PACSIN2, RERE, DHX8, SORCS2, PRKCB, CAMSAP1, SHANK2, MARF1, STX5, GK, MAP4K1, BTBD7, PRR12, STAT5B, NDFIP2, LRRC1, FAM3D, ZNF34, GRAMD2B, AP3B1, GRIN3A, PARP8, DCAF1, MTPN, MAP4K4, CHUK, XPNPEP3, LCK, SGMS1, PPP1R3A, GLE1, TBC1D20, BICRA, ASCC3, MYO9B, TRIM67, TRAPPC12, TKT, CPQ, TXNDC11, ASH1L, IL40, ABCB1, LITAF, UBE2G1, PTPDC1, OGT, ATP2C1, ARMH3, DIP2A, ERVMER34-1, TASOR2, ADARB1, KDM2A, GYS1, FSD1, NFATC3, RNF144B, ARID1A, APBA1, LDLRAD3, PLD3, TMEM35A, HNRNPA2B1, TNRC6B, TRIM44, ANKRD13D, TBC1D31, RETREG1, RAD21L1, ZC3H4, EYA3, NSD1, CLEC16A, KCMF1, RANBP10, GID8, NDOR1, SYNM, SUPT5H, PTP4A2, NDC1, DRG1, QTGAL, DIS3L2, EPHA6, CCDC85A, AHR, CBLB, ARHGEF18, MAMLD1, EEFSEC, STIM2, TTC6, TAF4B, ANKS4B, MTMR3, STK38, THAP12, CARS2, IREB2, CBFB, NAA15, NEK1, ZNF280D, PAM, ILF3, VPS13B, AZI2, AFDN, VAV3, ZFAND3, HNRNPC, ELMOD2, PSMD1, ACAD9, C1orf50, WDR7, DENND4A, NPLOC4, GDI2, WWOX, DIP2B, TMC1, HS3ST3A1, BATF, CHD4, EIF4G3, CPED1, RNF121, DPP3, SLC9A5, C2orf42, ITPKC, MAML2, XKR6, ATP9A, YPEL2, RORA, PRKAR2A, HLA-DMA, RNF26, CYP2C9, DOHH, DTNA, COX10, AFF4, PPP1R21, MRPL33, TG, ZNF827, EFR3B, BLTP3A, SAG, UGGT2, PRPF38A, LMNB2, XYLT1, PPWD1, TRIR, SMG6, CD200R1, PTPRA, PMPCB, VSTM5, CSGALNACT1, CCL7, RCN1, ASXL1, RASGRF2, ATXN2, MROH7, ASXL2, DDX60, SLC6A16, CEP135, KCTD8, SAE1, MRPS18B, DAZAP1, HPSE2, USPL1, SLC12A3, FH, EML2, ZNF583, SLC14A1, ZNF529, SF3B3, SPPL3, GART, ARID5B, FOXP1, PLEKHA1, TONSL, DHX15, MYO16, ARHGEF2, CD96, FAM177A1, SCN4B, CEP128, POLD1, NGDN, ADGRL3, RNPS1, SQSTM1, BAZ1A, RNF169, SNX9, NFASC, SLC10A7, EMSY, AXIN1, CROCC2, SLC12A8, SLC20A1, ZMYM4, PFKM, GDA, ATF7IP2, ZNF331, RPS19, PHF3, PRKG1, GARNL3, SH2D4B, GSAP, AMMECR1, CPD, LRMDA, MEAK7, ZNF609, CPB2, ZFP30, C19orf25, MTRR, GRIK2, VSTM2B, PID1, MED25, TTC39C, PARN, DENND4B, RABGAP1L, LDAH, FERMT2, MFSD11, SFMBT2, HELZ, MGAT4A, FARS2, EHBP1L1, PARD3B, PLXNC1, FAM3A, CEP95, XPO4, MIGA2, ETS1, ASCC1, TAFA2, THRAP3, OXNAD1, SF3B2, FOXO3, SPATA6, KCNG1, STXBP5, GON4L, SEC24A, IMPG2, POLR2E, KIR3DL1, SUZ12, CASP8, GOLGB1, TOGARAM2, CACUL1, BLTP1, MORF4L1, ATP10A, PGBD1, PDXDC1, HBS1L, ESYT2, SORT1, TFRC, SFT2D1, ARHGAP17, SUPT3H, EPHA7, AKAP10, RNF32, ABCC1, PPP6R1, RICTOR, ABI2, NMRK1, STAP1, GPATCH8, FMNL3, MUSK, PHF11, ANKRD46, SENP3, PLSCR3, ZKSCAN8, VCF1, ZC3H8, CENPE, CLSTN1, VIM, ZNF562, SH3TC2, MND1, HYCC1, CNEP1R1, BLMH, ABR, GCC2, UVRAG, SPG7, MYH9, ZNF506, PTPRD, KCNQ1, MYO1B, DENND2B, KMT2E, MRNIP, ANLN, CIMIP2A, KCNQ5, RPTN, PHF14, SYTL3, USH2A, FANCA, SLC52A1, KRT76, DPH6, RECK, SYNGR3, AUTS2, TMEM135, RNF157, SLC9A7, PHKB, IKZF1, TP63, HEATR5B, CFAP58, ADAM29, INSR, PHLDB3, TTC17, RTN3, PACS1, MED13, CD4, CAPN1, APBA3, UBASH3B, LSAMP, HNRNPLL, SLC25A21, CNGB3, IQGAP2, B4GALNT4, RPA1, NAMPT, PKN3, ABCB10, CYTH1, RTEL1, POLR1H, ICE2, SEMA6D, MMACHC, ABAT, PCMTD1, MECP2, ZNF48, SMC6, RNF40, VPS50, TP53BP1, ZNF778, MAP3K3, ZNF431, CGAS, R3HDM2, REEP5, MAP3K7CL, KCNU1, POGZ, DOCK9, ZNF655, TYK2, UBR5, R3HCC1L, CCDC186, NUMB, PLS3, CNOT2, ZNF185, FNDC3B, IER3IP1, CEACAM21, ASIC2, LEMD3, PTBP1, CD163L1, N4BP2L2, RANBP2, EHMT1, RAB11B, LUZP2, BCOR, AGFG1, HRAS, OPA3, RELB, FOXK2, FYN, MANEA, MAN2B2, C13orf42, COL22A1, FAM234A, TMEM223, RIPK1, TAB2, PHLPP1, SKAP1, KIAA0319L, U2SURP, SACS, PDE4D, RNF19A, TAX1BP1, PRPF39, BICC1, TGM4, PPP4C, BANK1, VEZT, ZNF395, IBTK, NUP153, UMAD1, RPS6KB1, PHC3, SNRNP25, APTX, TRAF2, DYNC2H1, SZT2, STON1-GTF2A1L, PARP15, RNF10, GRK6, SMG7, DLG1, JPT2, PECR, NAA35, NUP98, STARD3NL, FBXO8, JPT1, SH3KBP1, EZH2, NOSIP, KLC1, CPLX2, PARVB, UBAP2L, CCDC57, KLHL11, CLK4, IL12RB1, LSM4, HNRNPH1, MYH10, DOK5, POU2F2, PRPF8, P4HA1, MLLT1, SNRNP70, VMP1, SLC38A10, GOLPH3L, CTBP2, C10orf90, HOPX, VPS45, ATXN10, SNRPC, ADGRG6, GRIK4, PARP10, ICAM1, DCUN1D2, E2F7, SCYL2, PPP4R3A, ERCC1, NFKBID, SIRPG, BCLAF1, THSD7B, PCSK5, SPAG9, GLS, CAV3, METTL16, RGS7, KDM5A, AP2A1, RNF5, ADGRE5, TLE4, WNK1, CSMD1, LPCAT3, EPHB1, C1orf56, CLCN3, METTL25, PLEKHA7, MYO1D, E4F1, WASL, SMARCA4, PMAIP1, CDH18, ARHGAP42, PRORP, TSNAX, RNF43, R3HDM1, NSD2, TNK2, SCN2B, AHDC1, PLXNA4, RPL8, TAFA5, CKAP5, PPP1CA, TOX, MTAP, SDK1, TAOK1, GCNA, TLE1, USP19, MRPL22, TTC13, UBAC2, EGLN1, PXDN, POLR2G, PGS1, TRABD, DOCK1, DNAH7, ARK2C, LRRC8B, MS4A14, SRRM1, RALYL, IGFBP2, DLG2, OBSCN, NAV3, SNX27, DGKI, TRIM56, PRPF3, ZNF519, SLC1A2, HNRNPUL1, PCED1B, ZC3H13, ILRUN, RPAP3, PBX1, PARPBP, ZMYM5, RABL6, DGKH, TAMALIN, GTF2IRD1, SEC24B, DTNB, ZNF10, AFF1, NF1, CNTNAP2, PERM1, KYNU, EEF2, SLC35E3, DPYD, PTGIR, DPP6, GBF1, HEXD, ELK3, VPS52, PBX3, HDDC2, COPS3, FGD3, VPS13D, PHF12, TMEM26, NRG1, ZNF804A, MBIP, NDUFS1, KDM5C, DNAH5, SAMSN1, ITPKB, ZFPM2, CYP3A7, GRIA1, FBXL12, DNMT1, ERI1, ZNF341, MAPRE1, ZNF831, SERINC5, ASTN2, SLC8A3, BTRC, C6, SEC63, ERC1, PSMD13, SMYD4, SRP68, UBE3B, TUT4, PLIN3, SNX24, PA2G4, TMEM143, FREM1, DCC, NT5C3A, MATR3, MGST2, CYP4X1, CCP110, IL6R, RIC1, ELAPOR2, ZBTB11, ANKFY1, CAST, CLNK, MDC1, ANP32B, CREBBP, KAT7, CHURC1-FNTB, RFX7, SBNO2, WDR82, FRMD6, PCLO, RAB2A, BLTP2, STK26, GIGYF1, ZZEF1, SART1, CHKA, UBR2, PRPF31, XRCC5, COL25A1, NAA25, GRTP1, VPS8, TLR1, SLC22A23, AKAP11, CHAF1A, DLG5, SLC44A1, AGRN, MON1A, ZC3H7A, ADAR, RBM33, PPP6R3, SPG11, PPM1H, VSIG1, CDK13, CDC42SE2, AAK1, STAT3, PSPC1, NARS2, SMAD6, ARID1B, KPNB1, CFAP161, NCOA1, PRKAR2B, ANXA2, ARID4A, UBE2I, C5orf22, TACC1, ZNF709, MYADM, TCF25, ITK, ZNF276, AP3S2, TCF7L2, ACAP2, CHRNA7, FAM163A, CAMTA1, EPB41, GFRA1, TEN1, PHF21A, APOL1, POLD3, QKI, CRAMP1, ZNF559, LRBA, MYT1L, GCDH, CANX, WASF2, MACF1, LIPA, PIBF1, CUL9, PDE8B, TRAPPC11, PTBP3, TAOK3, ECI1, TMBIM6, WARS2, N4BP1, METTL5, EPHA4, PIP5K1A, FARSA, ANKS1B, RSPO4, MX2, PPP6C, MARCHF2, CSNK1G3, PTPN2, CABLES2, VNN2, CACNA2D1

Column: elife-34655-data1.xlsx-PIC_3_donors-gene_symbol
Caption: can be found as a source data file linked to this manuscript (Integration Sites **Source data 1**)  Integration Sites - Source Data: List of integration sites for each donor and each population
Genes (560): MRPL33, BTBD1, EPHA4, MACF1, LCK, FNDC3B, ANKS4B, RNF43, SMAD2, ACACA, STAP1, CCDC57, RABGAP1L, TUT4, VPS13B, CD96, GLE1, ZMYM4, POLR2G, WAC, PRPF39, PARN, GRIA1, ANP32B, EPHA7, CHAF1A, PPP1CA, THAP12, APBA1, PHC3, CAST, SEC16A, RPAP3, ARMH3, CLSTN1, EIF4G3, LRBA, PPP6R3, NOSIP, SF3B2, SLC9A7, UBN2, SLC44A1, FAM3D, ILRUN, IREB2, USP25, SLC44A2, ITPKB, MECP2, LEMD3, HDDC2, ABHD16A, HNRNPLL, TMEM26, PACSIN2, SAE1, C2orf42, RCAN3, PHF14, CFAP58, HLA-DPA1, BICDL1, GLS, WWOX, DCAF1, MON1A, SNX27, ATF7IP2, DRG1, ZNF583, DLG1, SEC63, BANK1, HEATR5B, RPS19, HNRNPA2B1, UBE2G1, PHF21A, KCNQ5, ADARB1, ZNF827, EHMT1, INPP4B, VIM, KIR3DL1, FAM177A1, ATXN2, AKR1D1, TAOK3, ZNF276, FAHD1, P4HA1, MFSD11, PPP6R2, CNOT2, VEZT, SART1, E4F1, RANBP10, METTL5, CIMIP2A, AATF, SUPT3H, BTBD10, SMARCA4, POLD1, CBFB, PSMD13, NMRK1, GSAP, GRAMD2B, TOP2A, ASH1L, POLRMT, GYS1, ACAP2, ICAM1, PLXNA3, CPD, UBE2D3, RNF157, CSNK1D, R3HDM1, BAZ1A, CANX, DHX15, MRPS18B, KIF22, VPS52, CYP3A7, ZFAND3, MAPK8, LITAF, MROH1, ITGA1, SUMF1, VSIG1, TAX1BP1, ARK2C, GRM5, UBR2, MS4A14, MAP4K4, MAPRE1, TKT, GOLPH3L, PPP6R1, IL40, RNF19A, DIP2B, STAT3, KAT7, MAGI2, PARVB, PBX3, VCF1, PLD3, MTRR, THRAP3, CLK4, APOL1, VPS13D, SLC38A10, PHF3, UBR5, TXNDC11, PTPRA, NUP153, KRT28, STARD3NL, ETFA, CD163L1, ZNF655, RALYL, MMACHC, AKAP11, THSD7B, LDAH, ZNF2, ELAPOR2, HNRNPH1, PHF12, AZI2, IL12RB1, PPP6C, STK38, BICRA, RNPS1, SFI1, ZC3H4, NFKBID, OGT, PIBF1, ABCB10, ELMOD2, MX2, NSD1, PARP8, MBIP, CEP128, OTUD7B, MED25, CARS2, FYCO1, GDI2, ABR, AXIN1, SPPL3, NFATC2, ERC1, NCOR1, SENP3, GK, CTNNA1, EZH2, MND1, DNAH7, UBAP2L, ANKS1B, ANKFY1, ZKSCAN8, C19orf25, TNRC6B, ZNF341, RIC1, HNRNPC, ARHGAP15, CBLB, NUP98, PLEKHA1, CACUL1, HBS1L, PARP15, RAB11B, FOXP1, ZNF709, AP2A1, SCYL1, C13orf42, BLMH, EEF2, TET2, PTP4A2, TRAPPC11, DAZAP1, CD200R1, POLR2E, ASXL2, NFAT5, MAP3K3, MYO9B, ELK3, WASL, NGDN, MANEA, SEC24B, ZNF34, TMBIM6, RPL8, AGFG1, DNMT1, AKAP10, ITGB7, DIS3L2, SLC52A1, NDUFS1, BLTP1, IBTK, CDC42SE2, DIP2A, ZC3H13, AUTS2, ETS1, QTGAL, KIAA0319L, RTN3, PGBD1, SIRPG, AP3S2, COPS3, DGKH, ASCC1, SRRM1, RNF169, KCMF1, ECI1, NAA25, TP53BP1, JAZF1, PRR12, GID8, ZNF331, SFT2D1, CKAP5, SLC6A16, MYT1L, TAOK1, ARID1A, ZNF280D, ITK, N4BP1, ARID5B, ATP10A, TMEM135, PGS1, ZC3H8, TCF25, ANKRD11, PPP4C, ABCC1, PRKG2, CD4, CABLES2, TTC39C, FUT8, SPATA6, NAV3, MTMR3, OBSCN, AP3B1, SRCAP, ANKRD13D, BLTP3A, NDFIP2, GGNBP2, MTOR, TAF4B, ATXN10, KLHL28, ANXA2, PMPCB, RABL6, HELZ, RBM39, RFX7, VPS50, C5orf22, AFF1, FNBP1, POLD3, AFF4, NFXL1, PTBP3, NCOA1, PA2G4, SERINC5, ZNF529, NAMPT, MDC1, RETREG1, PHLDB3, RNF40, TSNAX, CEACAM21, SUZ12, TRIP12, RICTOR, ATP2C1, PSPC1, TYK2, PLEKHA7, FAM234A, PPP1R21, EDF1, FAM9C, FANCA, BATF, APBA3, RBM14, C1orf56, COP1, SPG7, ERCC1, TRAF2, ABI2, SQSTM1, PRPF3, ZNF506, GRTP1, XRCC5, BTRC, ZMYM5, SF3B3, KCNU1, NUMB, TLE4, MRNIP, TASOR2, GON4L, STAM, STX5, MYADM, NEK7, DOCK9, PAPOLA, SLC9A5, RELB, PSMD1, SNRNP70, CLEC16A, AFDN, MYO1D, PACS1, METTL16, TBC1D5, CPED1, NAA15, TACC1, IKZF3, IGF1R, PRPF8, MEAK7, KDM5A, RERE, PHF11, VAV3, KPNB1, GIGYF1, C2CD3, ZC3H7A, METTL25, POLR1H, DENND4B, IL5RA, ZNF562, SPG11, CYP4X1, HEXD, ILF3, ASXL1, NCOA2, STAG3, CEP95, FARSA, EML2, MGST2, SLC9A9, UVRAG, MYO1B, CCP110, CREBBP, ADD1, DLG2, WNK1, SMC6, ATG5, PARPBP, TALDO1, CPLX2, RPS6KB1, SYTL3, VPS45, CAPN1, PARP11, IMPG2, PDXDC1, IL21R, MORF4L1, PHKB, TBC1D22B, NSD2, MATR3, AGRN, STK26, ARID4A, STXBP5, IKZF1, SZT2, ITPKC, TEN1, LSM4, PARP10, KDM2A, ZNF45, ZNF559, CRAMP1, CYTH1, CNEP1R1, TBC1D20, MGMT, KRT76, WASF2, SLC38A6, UBE2E3, ICE2, ZNF431, TFRC, SNRPC, SHANK2, ZZEF1, FOXK2, CUL9, HRAS, UBE2I, NDC1, PMAIP1, ANKRD46, GRK6, U2SURP, SAG, YBX1, WDR7, GPATCH8, USH2A, SFMBT2, GRIN3A, XYLT1, BLTP2, XPO4, CAMSAP1, TRAPPC12, IL6R, DCC, EPB41, ZNF609, RECK, GTF2F2, RTTN, STAT5B, PCED1B, STIM2, CGAS, LRRC1, USPL1, N4BP2L2, SYNGR3, RBM33, NF1, GBF1, NPLOC4, RPTOR, RNF144B, FGD3, CLCN3, SRP68, VMP1, BTBD7, EYA3, SMYD4, ZFP30, TOX, DNM2, PAM, SMG7, ESYT2, FOXO3, FBXL12, CHD4, ANLN, PCMTD1, REEP5, MIGA2, R3HDM2, FAM169A, R3HCC1L, SAMSN1, TMEM132D, PSMB9, FMNL3
